Paper: PMC3688939
Gene lists read by software from the paper's tables and supplementary files (Rummagene). Names were converted to human gene symbols, whatever the organism studied; row order is not kept.

Column: pone.0066693.s007.doc-0-First_gene_downstream
Caption: E6/E7 were found in 16 cases and in the opposite orientation in 13 cases (**Table S6**)  First cellular genes within 500 kb downstream of integrated HPV16. (DOC)  Click here for additional data file
Genes (20): ATP11B USP6NL PTPRJ HIF1A KLF5 CXCL8 PDK3 STS RUNX2 DCAF12L2 LOXL4 KLF12 PYROXD2 SLC29A1 MYC ULK2 CENPW POU5F1B SLITRK2 SUPT20HL2

Column: pone.0066693.s004.doc-0-Cellular_Gene
Caption: HPV16-cellular DNA junctions were identified and validated in the TEN16 study (Table 1 and **Table S3**)  HPV16-cellular DNA junctions validated by junction-PCR (sorted by sample ID). (DOC)  Click here for additional data file
Genes (51): UBAP2 BCL2L14 CASZ1 USP6NL CXCL8 MRPL1 MOB3A CENPW ARID3A CBFA2T2 CREB5 USP4 SLITRK2 PARD3B HIF1A ATP11B MBD5 SUPT20HL2 ULK2 PDK3 SEMA4B KLF12 POU5F1B LIPC PTPRJ FHOD3 FHIT CSMD3 NHS DENND1A MACROD2 STS ORC2 GPN1 ERBB2 PID1 URI1 MYC IFT74 LOXL4 KLF5 STARD3 SLC29A1 PYROXD2 DCAF12L2 C4orf17 VMP1 MECOM GATAD2A ERBB4 RUNX2

Column: pone.0066693.pdf-0-Cellular
Genes (33): MRPL1 LOXL4 KLF12 PYROXD2 C4orf17 DENND1A CSMD3 SLC29A1 RUNX2 MECOM USP4 USP6NL HIF1A CREB5 ORC2 PID1 CXCL8 PARD3B POU5F1B ATP11B IFT74 MBD5 KLF5 BCL2L14 MYC CENPW CASZ1 GPN1 FHIT CLDN1 ERBB4 UBAP2 PTPRJ

Column: pone.0066693.pdf-1-Cellular
Genes (19): GATAD2A MOB3A URI1 SUPT20HL2 ERBB2 MACROD2 SEMA4B NHS LIPC SLITRK2 CBFA2T2 VMP1 ARID3A STS ULK2 FHOD3 PDK3 DCAF12L2 STARD3

Column: pone.0066693.s006.doc-0-Targeted_gene
Caption: integrated HPV16 E6/E7 in 16 cases, and in the opposite orientation in 20 cases (**Table S5**)  Cellular genes directly targeted by HPV16 DNA integration. (DOC)  Click here for additional data file
Genes (31): CREB5 MOB3A MECOM CASZ1 IFT74 PARD3B USP4 MACROD2 URI1 FHIT GATAD2A ERBB2 ORC2 MBD5 ARID3A CSMD3 STARD3 GPN1 PID1 ERBB4 C4orf17 DENND1A MRPL1 LIPC VMP1 NHS FHOD3 SEMA4B BCL2L14 CBFA2T2 UBAP2
